Paper: PMC12048643 (part 13 of 15)
Gene lists read by software from the paper's tables and supplementary files (Rummagene). Names were converted to human gene symbols, whatever the organism studied; row order is not kept.

Column: 44318_2025_409_MOESM3_ESM.xlsx-regulonTargets-SIX1
Genes (167): ABCA5 ADGRL2 ALDH1A2 ALX1 ANKRD35 AQP4 ASTN2 AUTS2 AZU1 B3GALT1 BARX1 BICC1 BMAL1 BMPR1B BOC C16orf89 C1QTNF1 CA10 CADM3 CALB1 CALN1 CCDC102B CCDC148 CCDC192 CDH18 CDH7 CHST9 CITED2 COL2A1 CTXN3 DACH1 DCAF8 DDAH1 DOCK5 DPP6 EBF1 EBF2 EBF3 EBF4 EFNA5 EPHB6 ERMP1 EYA1 FABP7 FGF16 FN1 FOXC1 FOXC2 FOXD2 FOXL1 FZD2 GALNT14 GAS1 GKAP1 GLP2R GPR19 GREB1L GRHL2 GRIA3 GRIK5 GRM3 HECA HEYL HMX2 HMX3 IKZF2 IL18 INSRR IRX1 IRX5 ISL1 ISYNA1 ITPR1 JAG1 KAZALD1 LAMA4 LAMC2 LHFPL1 LPAR4 LRIG3 LRP1B MAFB MAML2 MAP2K5 MAP3K14 MAPK10 MATK MCF2L MEOX1 MYO1E NEO1 NFATC4 NOTCH2 NPL NR1D2 NRG1 NRXN1 OLFML2A OLFML2B OTX1 OTX2 PAPPA PARD3B PAX1 PCOLCE PDGFA PIK3IP1 PITPNC1 PKNOX2 POU4F1 POU5F1B POU5F2 PRDM1 PRKG1 PRRT2 PRSS21 PRSS23 PTPN13 REEP2 RGMA RIMS1 ROR1 S1PR2 SALL1 SAMD3 SAT1 SCD5 SCUBE1 SDC2 SDK2 SH3RF1 SIX1 SIX4 SLC17A6 SLC38A4 SLCO1A2 SLCO1C1 SLITRK3 SLITRK4 SMAD9 SOBP SPAG4 SPOCK2 SPOCK3 SPRY1 ST6GAL2 STOM STXBP5L SULF1 SYT6 TBX1 TCF7L2 TCP11L2 TEX15 TGFBI TLX1 TMEM59L TRHDE TRPC6 TWIST1 UNC5D USP13 USP49 VGLL2 ZFP36L2 ZMAT1 ZNF280D

Column: 44318_2025_409_MOESM3_ESM.xlsx-regulonTargets-SIX2
Genes (22): ABCA12 CALCA CDON DMD DNAH1 HGF KCNMA1 L3MBTL4 LAD1 NRDE2 RIMS1 SCN7A SIX2 SPTSSB SSTR1 STAMBPL1 TMEM178A TMEM178B TTC29 UNC93A ZDHHC1 ZNF438

Column: 44318_2025_409_MOESM3_ESM.xlsx-regulonTargets-SMAD1
Genes (19): ADAMTSL3 ATP8B4 CAV1 CCL28 CD164L2 EMP1 EVA1A EYA4 HOXA3 HOXB13 MEOX2 PTPRN2 RAP1GAP2 RBBP8NL RBP5 SLC26A4 SMAD1 TCF15 ZFP2

Column: 44318_2025_409_MOESM3_ESM.xlsx-regulonTargets-SMAD6
Genes (26): CADPS CBFA2T3 CHST3 CLDN2 CPT1A DUSP9 EMILIN3 FAM135B FOXF1 GAREM2 GATA2 GATA5 GPR176 GSE1 ID2 ID3 LDLRAD4 PLK5 SAMD11 SHANK1 SMAD6 SMAD7 SMAD9 TMEM54 UNC5B VEGFA

Column: 44318_2025_409_MOESM3_ESM.xlsx-regulonTargets-SNAI1
Genes (23): BSN C16orf89 CBR3 CDH10 CPT1A DLX6 ELF4 GRHL3 HES7 KCTD1 MCTP2 MORN3 NRK RAB3A RASGRF2 RYR3 SERTAD4 SLC43A1 SNAI1 SSTR5 TSPEAR VGF ZFYVE28

Column: 44318_2025_409_MOESM3_ESM.xlsx-regulonTargets-SOX10
Genes (19): CDH6 CNTN6 DLL1 GFRA1 INSC LUZP2 NGFR NMNAT2 OPCML PCDH8 PPP1R1B RIPPLY2 S100A2 SEMA5B SEZ6 TFAP2A TTYH1 UBXN10 ZNF41

Column: 44318_2025_409_MOESM3_ESM.xlsx-regulonTargets-SOX17
Genes (255): A2M AACS ACSBG1 ACY3 ADAMTS5 ADM ADORA1 AGFG2 AGPAT3 AJAP1 ALDH1A3 AMMECR1 ANKS1B ANXA2 APBB2 APOL3 ARHGAP42 ARHGEF16 ARRDC1 ARX AXIN2 B3GNT2 BHLHE22 BTBD3 CA5B CACHD1 CACNA2D3 CACNB3 CALB1 CALCR CAMKK2 CAMSAP3 CAPN1 CARHSP1 CBX7 CCNYL1 CD200 CD93 CDC42EP4 CDH2 CELF2 CEP170B CFAP46 CFLAR CHODL CHST8 CLIP2 CLVS2 CPA2 CPN1 CRMP1 CST6 CXCR4 DENND2D DIO3 DKK1 DKK4 DMTN DUSP4 EDA EEIG2 EHHADH ENC1 EOGT EPHA2 EPHX1 ERBB4 ERG ESRP1 ESYT3 ETV4 FADS2 FADS3 FAM124A FAM131C FAM171A2 FAM177B FAM20A FAM222A FARP1 FBLIM1 FBXO34 FGD4 FGF17 FLNB FRRS1 FTH1 GABRB3 GALR2 GLCE GNAI2 GNG4 GPATCH2L GPC4 GPR176 GPR39 GPSM2 GPX2 GRB10 GREB1 GREM1 GREM2 GRIN2B GRPR GSC GUCY1A2 HDAC7 HES5 HES6 HHIP HOXB13 HOXC5 HSD11B2 IDH1 IDO2 IGF1 IGFBPL1 ITGA4 ITIH5 KCNH8 KCNK1 KCNK12 KCNS3 KCNU1 KHDRBS3 KIF1A KITLG KLF7 KLF8 KLHL14 KREMEN1 L1CAM LEFTY1 LGR6 LIN28A LMNTD1 LMX1B LRIG1 LRRC3 LSR MAP3K9 MATN3 MBNL3 MCC ME2 MNX1 MROH1 MTCL1 MTUS1 MYOG NBL1 NFE2L2 NMU NOTUM NOVA2 NPY5R NTN4 NTNG1 NTNG2 NYAP1 OSMR OTX2 PDLIM1 PDP1 PDX1 PDZRN4 PEG10 PELI1 PIK3R5 PITPNM2 PLA2G3 PMEPA1 PODXL PORCN PPP1R3B PRDM1 PROSER2 PTGR1 PTPN12 RAB3B RASSF10 RBMS1 RFFL RHBDL3 RHOF RNF125 RNF182 RPRM RTN4R SALL4 SCNN1A SEMA3E SEMA5A SHB SHF SKIL SLC16A13 SLC24A2 SLC25A29 SLC25A53 SLC38A8 SLC39A8 SLC6A6 SMS SOWAHD SOX13 SOX17 SPACA9 SPRY2 SSBP3 SSTR2 SSUH2 ST8SIA4 STAMBPL1 STC1 STMN2 SUSD3 SYT2 TAGLN3 TC2N TDRD7 TEAD4 TGIF1 TIE1 TLE1 TMEM123 TMEM132D TMEM150C TMSB10 TOX2 TRAF5 TRIB1 TRIM2 TRIM36 TTC29 TTC39B TTC9 UBL3 UGDH UMODL1 UNC13A UNC79 USP54 VANGL1 VASP VAT1 VEPH1 VIPR2 WDR44 XIAP ZDHHC2 ZIC2 ZNF48 ZSWIM4 ZSWIM5

Column: 44318_2025_409_MOESM3_ESM.xlsx-regulonTargets-SOX2
Genes (54): ADGRG1 ANGPTL4 APC2 ARHGAP22 ARHGEF19 ARSJ ATP8B1 BLACAT1 CACNG7 CDH1 CDH6 CHRDL1 CHRDL2 CNTN5 DLX5 DLX6 DPYSL5 EDN1 EPS8 FAM3D FEZF1 FREM2 FRMPD3 GHR GLIS3 GRAMD1B GRHL2 HESX1 KCND2 KCNJ2 LHX2 LRRC1 MAP2 MMP24 NEDD9 NOS2 NTM PAX9 PCDHB12 POU3F1 PRSS22 RAB30 SIX3 SLC17A6 SOX2 STAP2 STAT4 SYT6 TMEM26 TOX3 TP63 TRPM3 VTCN1 ZNF280D

Column: 44318_2025_409_MOESM3_ESM.xlsx-regulonTargets-SOX21
Genes (51): ACY3 AMOT BTG2 C1orf210 CCDC190 CCL2 CCSER1 CD101 CD302 CDH9 CELSR1 CFAP92 CHODL CNIH3 DRC4 ELAPOR1 ELAVL4 FHDC1 FZD5 GHR GPR85 HRK IQCJ LCK LINGO2 LINGO3 LYPD6B NKX2-2 NR0B1 NR1I2 NUAK2 OCLN PCDH1 PDGFD PIPOX PLXNC1 PTPN13 PTPN5 SEL1L3 SERPINI1 SIM1 SIX3 SLC13A4 SLC37A1 SOX21 SYN1 TAL2 TNFSF10 TRIM66 TTC29 ZBTB16

Column: 44318_2025_409_MOESM3_ESM.xlsx-regulonTargets-SOX3
Genes (31): ACSF3 APELA CGA COL19A1 DIO2 ELAVL4 FGF16 GBX2 GFRA1 LEMD1 LINGO1 LYPD2 NOL4 NOSTRIN PAX1 PCSK2 PDE11A PHACTR1 PPEF1 PRSS1 RYR3 SCN7A SEMA4A SOX3 SPHKAP SULF1 TMEM100 TRPC4 VEPH1 VGLL2 WSCD2

Column: 44318_2025_409_MOESM3_ESM.xlsx-regulonTargets-SOX4
Genes (1209): ABCA1 ABHD8 ABI2 ABL1 ACHE ACTG1 ACVR2B ADAMTS10 ADAMTS5 ADAMTS6 ADAMTS7 ADCY6 ADCY7 ADGRL1 ADGRL3 AFF1 AGBL5 AGFG2 AGO1 AGO4 AJUBA AK8 AKAP13 AKAP9 AKNA AKR1A1 ALDH7A1 ALK ALX1 ALX3 ALX4 AMHR2 AMIGO2 AMOT AMZ1 ANAPC16 ANGEL1 ANGPTL4 ANK3 ANKRD13B ANKRD18A ANKRD31 ANKRD45 ANO8 ANTXR2 AP4S1 APBA2 APBB1 APBB2 AR ARAP2 ARC ARGLU1 ARHGAP27 ARHGAP36 ARHGAP6 ARHGEF2 ARHGEF28 ARHGEF9 ARID2 ARID3B ARID4A ARID4B ARID5B ARL4C ARMC2 ARMCX1 ARMCX3 ARMCX6 ARNT2 ARPP21 ARRDC3 ARRDC4 ASAP2 ASCC1 ASH1L ASIC1 ASPRV1 ASXL3 ATCAY ATF7IP ATF7IP2 ATG2B ATOSB ATP10D ATP2B4 ATP6V0A1 ATRN ATXN1 ATXN3 ATXN7L1 ATXN7L3B AUTS2 AXIN2 AXL AZU1 B3GALT5 B3GNT2 B4GALNT4 BACH1 BAHCC1 BAIAP2 BASP1 BAZ2B BCAS4 BCKDHA BCKDHB BCL2 BCL2L11 BCL6B BCL7A BCL9 BEND5 BEND7 BMF BMP1 BNIP3L BOC BPTF BRD1 BRD10 BRD3 BTBD8 BTG1 BTG2 C1QL2 C1RL C1orf54 C6orf141 C6orf52 CA11 CA14 CABLES2 CACFD1 CACNA1H CACNA2D2 CACNA2D3 CACNB3 CACNB4 CACNG4 CADM1 CADM4 CALB2 CALCR CAPN9 CASP6 CASS4 CBFA2T2 CBFA2T3 CBLB CBX5 CCDC136 CCDC149 CCDC159 CCDC178 CCDC3 CCDC57 CCDC80 CCDC88A CCDC92 CCND2 CCNG2 CCNJL CD200 CD24 CD276 CD40 CD72 CD79B CDA CDC42EP3 CDC42EP4 CDC42EP5 CDH17 CDH18 CDH3 CDIN1 CDK14 CDK19 CDON CDRT4 CDYL CEBPA CEBPZOS CELF2 CELF3 CELF5 CEP126 CEP170 CEP170B CEP68 CFAP20DC CHD2 CHD3 CHD6 CHD9 CHIC2 CHRDL2 CHRM1 CHRNA7 CHST3 CIRBP CISH CLASP1 CLCF1 CLCN5 CLDN3 CLIP1 CLIP2 CLIP4 CLK1 CLK4 CLN5 CLSTN3 CMTR2 COL11A1 COL1A1 COL1A2 COL25A1 COL26A1 COL6A1 COLGALT2 COMMD6 CPE CPNE2 CPS1 CPT1C CPXM1 CRB2 CREB1 CREB5 CREBRF CREG1 CROT CRTC3 CRYZL1 CSAD CSMD1 CSNK1E CSRNP2 CSRNP3 CSRP2 CSTPP1 CTIF CTNNA2 CTNNBIP1 CTPS2 CTSB CTTNBP2 CTTNBP2NL CTXN1 CUEDC2 CUL4B CXCL12 CXCR5 CXXC4 CYTH1 CYTH2 DAB1 DACH1 DACT3 DBN1 DBP DCAF8 DCC DCHS1 DCX DDAH2 DDIT4 DDR2 DDX6 DEMA1 DENND1A DENND2A DENND4A DENND4C DHDH DHRS12 DHRS3 DIP2C DKK1 DKK4 DLG3 DLG4 DLGAP4 DMBX1 DMD DMRT3 DMTN DNAH1 DNAJC25 DNM1 DNMT3A DOCK7 DOK5 DPP10 DSC2 DSP DTX3 DUSP4 DUSP6 DUSP9 DYNC1I2 DYNLL2 DYRK1B EBF2 EEPD1 EFCAB6 EFEMP2 EFNA3 EFNA4 EFNA5 EFNB1 EFNB3 EFR3B EFS EGLN1 EHBP1L1 EHF ELAVL2 ELL2 ELMO2 EMILIN1 EMP2 EMP3 EMSY ENAH EOMES EPB41 EPB41L4B EPB41L5 EPC1 EPC2 EPHB4 EPHB6 ERBB4 ERCC1 ETV1 EXD2 EXOC4 EXOC6 FAM110B FAM120B FAM161A FAM168A FAM171A2 FAM174B FAM227A FAM53C FARP1 FAT1 FBLIM1 FBN3 FBXL20 FBXO3 FBXO34 FGD3 FGD5 FGF10 FGF17 FGF7 FGFR3 FGGY FHIP1B FIGNL2 FILIP1L FKBP10 FLNA FLRT2 FLRT3 FMNL2 FN1 FNBP1L FNDC3A FNDC5 FNIP2 FOXA1 FOXA2 FOXC1 FOXF2 FOXN3 FOXO3 FOXO4 FOXP1 FOXP4 FRMD4A FRS3 FRY FSIP2 FXYD6 FYN FZD2 FZD4 FZD5 GABARAP GABRA2 GABRA4 GABRB1 GALP GAP43 GARRE1 GATA1 GATA4 GATA5 GDAP1L1 GDF11 GDF7 GFRA2 GGPS1 GHR GKAP1 GLCE GLG1 GLI1 GLI3 GLIS2 GLIS3 GNAO1 GNG2 GNG4 GOLGA8B GPC2 GPD2 GPR132 GPR161 GPR162 GPR173 GPR37 GPR85 GPRC5C GPSM1 GRIA3 GRIA4 GRIN2A GSC GSE1 GTF2I H1-10 H3-3A H6PD HACE1 HAND2 HBP1 HDAC2 HEBP2 HECTD4 HERPUD2 HEY1 HHEX HMBOX1 HMGA2 HMGB2 HMGCLL1 HNRNPA0 HOMER2 HOMER3 HOOK2 HOXB1 HOXB4 HOXD4 HS3ST3B1 HSD11B2 HYKK IER5L IFT140 IFT43 IFT46 IFT81 IGF1R IGFBP5 IGFBP6 IGLON5 IGSF9 IKBKB IKZF4 IL17RD IL17REL IL1RAPL1 IMMP2L ING4 INHBA INSM2 INTS3 INTS6 IQGAP2 IRF9 IRS1 IRS2 IRX5 ISG15 ISL1 ITGA11 ITPR1 JADE1 JADE3 JAG1 JARID2 JMJD1C JMY JUN JUP KALRN KANSL1L KAT6B KATNBL1 KCNA4 KCNAB1 KCNAB2 KCND1 KCNH1 KCNJ2 KCNJ3 KCNK18 KCNT2 KCTD12 KCTD8 KDM3A KDM4B KDM5B KDM6A KDM6B KEL KIAA1549 KIF12 KIF13A KIF3C KITLG KLF10 KLF11 KLF12 KLF3 KLHDC9 KLHL24 KMT2A KMT2C KMT2E KNDC1 KRABD4 KRCC1 L3MBTL1 L3MBTL3 LAG3 LAMA1 LAMB1 LAMC1 LCORL LCP1 LDB1 LEF1 LENG8 LETM2 LGR4 LHPP LHX1 LHX2 LINGO2 LMBR1L LMO1 LMO4 LMOD1 LMTK1 LMX1B LOXL3 LPAR6 LPP LRCH4 LRFN1 LRGUK LRIG3 LRP1 LRRC37A3 LRRC37B LRRC3B LRRC4 LRRC49 LRRC4B LRRC75B LRRN3 LRRTM1 LRRTM4 LSAMP LTA4H LTBP4 LURAP1L LYPD1 MAB21L2 MAML3 MAMSTR MAP2K5 MAP3K1 MAP3K12 MAP3K8 MAP3K9 MAP4K4 MAPK10 MAPRE3 MARCHF3 MARCKS MARCKSL1 MATCAP1 MB21D2 MBD5 MBTD1 MDK ME2 MED12 MED12L MEGF10 MEGF6 MEIS1 MEIS2 MEIS3 MEST MET METRN METTL24 MEX3A MEX3B MEX3C MFAP2 MFGE8 MGAT3 MICAL1 MIDN MLLT11 MLLT3 MMP16 MORN4 MOV10 MPDZ MRAP2 MSANTD4 MTCL1 MTHFSD MTMR11 MTMR3 MTURN MUC6 MXD4 MXRA8 MYCL MYEF2 MYH10 MYO6 MYRF N4BP2L1 NBEA NBEAL1 NBPF1 NBPF11 NBPF3 NBR1 NCAM1 NCCRP1 NCK2 NCOA2 NCOA3 NDE1 NDRG4 NECTIN1 NEDD4L NEDD9 NEK1 NELL2 NFATC4 NFE2 NFIB NFKBIZ NHS NHSL2 NHSL3 NICOL1 NISCH NLGN4X NMNAT2 NOL4 NOL4L NOTCH3 NOVA1 NOVA2 NPHP1 NPR1 NPY1R NR2F1 NR2F2 NR3C2 NREP NRIP1 NRL NRXN1 NTF3 NTF4 NTN1 NUAK2 NUMA1 NUMB NXPH4 NYNRIN OLFML2A ONECUT1 ORMDL3 OSBPL3 OTUD7B OXR1 P2RX4 P2RY1 PABPC5 PADI2 PAFAH2 PAK1 PAK3 PALM PAN2 PANX2 PAPLN PAPPA PAQR7 PAQR8 PARP8 PAX6 PBLD PBX1 PBX2 PBX3 PBXIP1 PCBP4 PCDH17 PCDH18 PCDH9 PCED1B PCGF3 PCLO PCM1 PCSK6 PCYT1B PDCD4 PDE11A PDE1B PDE1C PDE7A PDE8B PDE9A PDGFB PDGFC PDGFRA PDLIM7 PDZRN3 PDZRN4 PGBD4 PHC2 PHF2 PHF21A PHIP PHLDB1 PHYHD1 PIAS1 PIK3C2B PIK3C2G PIK3CD PIK3R3 PIK3R6 PKDCC PKIG PKN1 PLA2G6 PLAC1 PLAG1 PLAUR PLCB1 PLCD1 PLCE1 PLCG1 PLCH1 PLCL1 PLCXD2 PLEKHA4 PLEKHG2 PLEKHG3 PLEKHG5 PLEKHM3 PLEKHO1 PLEKHO2 PLP1 PLPPR3 PLSCR3 PLSCR5 PLXNA3 PLXNA4 PLXNB1 PLXNC1 PMFBP1 PNOC PNRC1 POGZ POPDC1 POU3F1 POU6F2 PPM1L PPP1R1A PPP1R26 PRDM8 PRELP PRKD1 PRKG1 PRMT2IP PRR36 PRRT1 PRRT2 PRRT4 PRRX2 PRUNE2 PTCH1 PTGER4 PTGIS PTGR3 PTMS PTPN13 PTPN5 PTPRF PTPRK PTPRS PTPRT PUM1 PURG QRFPR R3HCC1L RAB11FIP4 RAB33A RAB3B RAB3C RAB3IL1 RAB3IP RAB6B RAB9B RAI1 RALB RALGDS RAMP2 RAP1GAP RARA RASA1 RASAL1 RBM15B RBMX RCBTB2 RDH10 RELN RERE REST REV3L RFFL RFTN2 RFX3 RFX5 RFXANK RGMA RGS17 RGS2 RGS3 RGS7BP RHOBTB1 RHOH RHOU RIC8B RIMS1 RIMS2 RIMS4 RND1 RND2 RNF122 RNF150 RNF152 RNF180 RNF43 ROBO2 RSF1 RSPO1 RSPO4 RUFY3 RUNX1T1 RUNX2 RUSC2 S1PR2 SALL2 SAMD11 SAMD14 SAMTOR SARM1 SATB1 SATB2 SBK1 SCARA3 SCRN2 SCUBE1 SCUBE2 SDC2 SDCCAG8 SDK1 SDK2 SDSL SEC14L1 SEMA3F SEMA5A SEMA6A SEMA6C SENP7 SERPING1 SERTAD2 SESN3 SETBP1 SFRP1 SFRP5 SH3BP2 SHC2 SHC4 SHF SHISA2 SHISA3 SIL1 SIX1 SIX3 SIX4 SIX5 SKOR1 SLC12A6 SLC16A9 SLC19A3 SLC22A23 SLC25A36 SLC29A3 SLC29A4 SLC30A3 SLC35F3 SLC37A3 SLC6A12 SLC6A8 SLC9A7 SLITRK4 SLITRK6 SMARCA4 SMARCC2 SMG7 SMIM14 SNCAIP SNN SNX30 SNX33 SOBP SOHLH2 SORL1 SORT1 SOS2 SOX13 SOX17 SOX21 SOX4 SOX5 SP4 SPACA6 SPAG16 SPATA13 SPATA7 SPATS2 SPECC1L SPG11 SPIN1 SPOPL SPRED3 SPSB3 SSBP2 SSC4D SSUH2 ST3GAL5 ST7 ST8SIA1 ST8SIA2 STAT2 STAU2 STK32A STK33 STK38 STK38L STMN1 STMN4 STON1 STOX2 STRA6 STRADB STX11 SUN2 SYCP2L SYNE2 SYNGAP1 SYNGR3 SYT10 SYT11 TACC1 TAOK3 TAPT1 TBC1D30 TBC1D5 TBX2 TBX5 TCAF1 TCEA2 TCEAL5 TCEAL7 TCF3 TCF7L2 TEAD2 TEF TEKT2 TENM3 TENM4 TES TESK2 TET2 TET3 TFAP2C TFDP2 TGFB2 TGFBR1 TGIF1 TGIF2 THAP8 THNSL1 THSD7B TIA1 TIAM2 TINAGL1 TINCR TLE1 TLE4 TMCC2 TMEFF1 TMEM101 TMEM106B TMEM132A TMEM132D TMEM178A TMEM187 TMEM200A TMEM218 TMEM35A TMEM94 TMIGD3 TMTC1 TMTC2 TMUB2 TNRC6B TNS1 TNXB TOP2B TOX TOX3 TP53 TP53INP1 TPBG TPM4 TRAF5 TRAK1 TRIB2 TRIM33 TRIM45 TRIM46 TRIO TRIQK TSC22D1 TSHZ2 TSPAN14 TSPOAP1 TSPYL2 TSPYL4 TTC23 TTC3 TTC39C TTC8 TTLL7 TTYH3 TUBA1A TVP23A TVP23C TWIST1 TXNIP TYRO3 UBA1 UBASH3B UBE2H UBL3 UBR4 UCP2 ULK1 UNC5C USP27X USP3 USP34 USP49 UTRN VASH2 VEGFA VEZF1 VGLL4 VIM VIT VPS13A VPS13B VPS13C VPS37D VWA5B1 WASF1 WBP1 WDFY2 WDR19 WDR6 WDR72 WDR86 WDTC1 WFIKKN1 WHR1 WIPF3 WNT6 WSB1 WT1 YAP1 YPEL1 ZBED3 ZBTB12 ZBTB16 ZBTB17 ZBTB18 ZBTB20 ZBTB22 ZBTB25 ZBTB5 ZBTB8B ZC3H6 ZC4H2 ZCCHC18 ZCWPW1 ZDHHC1 ZER1 ZFHX2 ZFHX3 ZFP14 ZFP2 ZFP36L1 ZFP62 ZFP90 ZFPM2 ZFTA ZFTRAF1 ZFYVE1 ZFYVE9 ZHX1 ZHX2 ZIC2 ZIC5 ZKSCAN1 ZKSCAN8 ZMAT1 ZMIZ1 ZMIZ2 ZMYM3 ZNF189 ZNF217 ZNF219 ZNF227 ZNF232 ZNF254 ZNF286A ZNF292 ZNF362 ZNF383 ZNF385A ZNF385C ZNF391 ZNF397 ZNF445 ZNF462 ZNF467 ZNF503 ZNF516 ZNF532 ZNF558 ZNF579 ZNF594 ZNF606 ZNF608 ZNF618 ZNF644 ZNF648 ZNF697 ZNF703 ZNF71 ZNF711 ZNF713 ZNF740 ZNF75D ZNF76 ZNF821 ZNF827 ZNF860 ZNF862 ZSCAN18 ZSCAN2 ZSCAN23 ZSCAN29 ZSCAN9 ZSWIM4

Column: 44318_2025_409_MOESM3_ESM.xlsx-regulonTargets-SOX6
Genes (85): ADAM12 AHNAK ALX4 ANXA1 ARHGAP10 ARID5B ATP10D AXL BNC1 BNC2 CAB39L CCDC184 CD83 CDH3 CLIP4 COL1A1 COL1A2 COL3A1 COL6A1 COL6A2 CPE CRB2 DSC3 DSP EDN3 EFNB3 EZR FGF7 FGFR2 FREM2 GABRA2 GABRB1 GAP43 GDF7 GRIA4 HPCAL4 HPSE2 IL5RA ITGA11 KCNE4 KCNJ3 KCTD12 LAMB2 LAMC1 LRRN3 LUM MAB21L2 MAMDC2 MARCHF3 MDK MEI4 METTL24 MMP16 MYRF NRXN2 NTM PDE3A PITX3 PLAT PLEK2 PLXNA4 PODXL POSTN PXDC1 RAB38 RASSF4 RELN RNF150 RSPO1 S100A10 SDK1 SHROOM3 SLC4A4 SMOC2 SNCAIP SOX6 STAC STK26 SYT10 TMEM200A TOX3 TRANK1 UBXN10 ZFHX3 ZFPM2

Column: 44318_2025_409_MOESM3_ESM.xlsx-regulonTargets-SOX8
Genes (11): ADGRG1 C3orf70 CITED1 FAM13C HRK PHF24 PROM2 SCN3B SOX8 TCF21 TMCC3

Column: 44318_2025_409_MOESM3_ESM.xlsx-regulonTargets-SP1
Genes (226): ADARB1 AHDC1 AK8 ALDH3A1 ANKHD1 ANKRD49 ANKS1A APBB2 ARID3B ARSG ATG2A ATG4C ATXN7 ATXN7L1 B3GAT3 B3GLCT BAIAP2 BCKDHA BIN1 BIRC3 BLVRA BMAL1 BOD1L2 BSDC1 BSN C2 CABIN1 CACNA2D4 CALN1 CAPN5 CCDC120 CD84 CDKN1A CDON CDRT4 CEP164 CFAP90 CGNL1 COL23A1 CSF1R CTIF CXCR5 CYB561A3 CYB561D2 CYB5D2 DDAH1 DDX17 DGCR2 DNAJC16 DNER DSCAML1 DUSP19 EBF2 ENPP3 EPB41L1 ERC1 FANCC FARP1 FBXO46 FCHO2 FGF12 FGFR1 GAREM1 GCNT3 GLCE GPC1 GSDMD GSG1L H1-0 H1-4 H2BC9 HAMP HAUS8 HDAC4 HEXIM2 HIC1 HOMER2 IL11 ILDR1 INPP5F IRF1 ISLR2 ITGA2B KAT7 KATNA1 KAZALD1 KCNAB2 KCND3 KCNJ4 KCNJ8 KCNK3 KIAA0319L KIAA1328 KIAA1614 KIFAP3 LEF1 LIG1 LIN7A LINS1 LNX2 LRRC55 LRRC56 LZTS3 MAD1L1 MAGT1 MAP2K5 MATK MBD1 MBOAT2 MCAM MGMT MID1 MINK1 MUC15 MYH9 MYO9B NBPF3 NMRAL1 NPHP4 NR5A2 NRM NYNRIN OPCML OTX1 PARP11 PARP12 PARP14 PAX9 PCSK2 PDE1C PDPK1 PDZD2 PELI2 PGS1 PIP5K1C PLA2G4A PLCD1 PLEKHG5 POGZ POLD3 POU3F2 PPDPF PRKCZ PRR19 PRRT1 PTPN3 PTPN4 PWWP2A QTGAL RAD51AP1 RASAL2 RBM48 RHPN1 RNF213 RNF214 RTTN RUFY1 S100PBP SAMD5 SCGN SDF2 SEMA4F SERTAD3 SESN1 SETBP1 SETD5 SH3D19 SHISA8 SHOX2 SIX1 SKA2 SLC10A7 SLC24A4 SLC25A23 SLC38A9 SLC4A11 SLC9A5 SLCO4A1 SMG9 SNX10 SP1 SP2 SP3 SPAG17 STEAP1B STON2 SUCLG2 SULF1 SYN3 SYNDIG1L SYPL2 TANC1 TANK TAOK1 TAOK2 TBL1X TCF19 TCIRG1 TENM4 TESK2 TIMELESS TJAP1 TM9SF4 TMC8 TNNT1 TP63 TPBG TREML2 UNK VASN VPS11 VPS41 WARS2 WFS1 WLS ZC3H10 ZCCHC2 ZFTRAF1 ZMYM5 ZNF423 ZNF454 ZNF665 ZNF831 ZNF837 ZSWIM8 ZXDB

Column: 44318_2025_409_MOESM3_ESM.xlsx-regulonTargets-SP2
Genes (9): ATP8A2 BPIFB2 CD5 LPAR3 LRRC3B MEGF11 RAPGEF4 SP2 TERT

Column: 44318_2025_409_MOESM3_ESM.xlsx-regulonTargets-SP3
Genes (195): ADAM17 ADNP AGO3 AGO4 AKAP10 AKAP11 AP4S1 APBB3 ARHGEF7 ARID4A ASB3 ASH1L ATXN2 AUTS2 BACH1 BARHL1 BCAR1 BCOR BMPR1A BRF1 BRWD1 BTF3L4 C6orf89 CCNL1 CDC50A CELF1 CERS6 CHD2 CHD4 CLASP1 CLIP1 CNST CPSF7 CRIPT CUX1 DAPK1 DDX17 DDX6 DLGAP4 DSTYK DYRK1A EEF1G EEIG1 ELOVL4 EMSY EP300 EPC1 EPC2 ERBIN ERCC4 ETAA1 EXT1 FAM13B FBXL3 FBXO11 FNDC3A FOXN3 FOXN4 FOXP4 G3BP2 GARRE1 GATAD1 GATAD2B GGNBP2 GIT2 GLIS2 GPBP1 GSK3B H1-0 H3-3A HARS2 INO80D INTS3 KANSL1 KAT6A KCTD15 KLHL5 KMT2E KMT5B KRABD3 LPIN2 LRRC49 LYPD6 LZTS2 MAN1A2 MAPRE2 MDM4 MED12 MED13L MEF2B METTL25B MGA MGMT MINK1 MKLN1 MLLT6 MSI2 MTMR4 NAB1 NCOA2 NCOA3 NFKBIL1 NIPBL NSUN6 NUMA1 ORMDL3 OSBPL8 OTUD7B PARP6 PCIF1 PCM1 PCNX4 PEX2 PHF6 PKN2 PLAG1 PLEKHA1 PLEKHO2 POGZ PPIG PRKACB PSEN1 RAB22A RAB5B RAPGEF6 RBM25 RERE REV1 RHOBTB1 RICTOR RMDN2 RNF214 RPH3AL RSF1 S100PBP SEC22B SETD5 SIAH1 SLC12A5 SNRK SNX30 SOCS5 SOS1 SP3 SPATS2 SPECC1L SPIN1 SPOPL SRSF5 STAT5B STX11 TCF12 TESK2 THAP10 TIA1 TRAM2 TRIM44 TRIO TRIQK TSC1 TTC23 UBE2E3 UBOX5 UFC1 USP34 USP6NL USPL1 UVRAG VAMP4 VEZF1 VGLL4 VPS53 VPS8 WAC WIPF1 WIPF2 YBEY ZBTB25 ZC3H13 ZFAND3 ZMIZ1 ZMYM2 ZMYND11 ZNF148 ZNF304 ZNF362 ZNF410 ZNF565 ZNF644 ZNF70 ZNF711 ZNF75A ZNF800 ZNF821 ZSCAN29

Column: 44318_2025_409_MOESM3_ESM.xlsx-regulonTargets-SP4
Genes (27): ACY3 ADGRG7 ADM ANKRD13B C11orf87 C16orf96 CABP7 CACNA1I CHST1 CNTN4 CPXM2 CR1L CST6 FGF3 GALNT3 HELB HOXC5 IL12A INHBE INSM1 LUZP2 RHBDD1 RINL SHBG SP4 TFAP2A ZNF750

Column: 44318_2025_409_MOESM3_ESM.xlsx-regulonTargets-SP5
Genes (321): ABLIM3 ACLY ACTN1 ADCY2 ADORA1 ADRA2C AGPAT2 AIF1L AMOTL1 ANKRD6 ANKS1B AP3B2 APLNR APOC1 ARAP1 ARF1 ARHGAP9 ARHGEF16 ARRB1 ASS1 AXIN2 B3GNT2 B4GALNT3 BAG3 BCL3 BLACAT1 BMP4 BTK C1GALT1 C1orf94 CACHD1 CACNA2D1 CACNA2D3 CALM3 CAMKK2 CAPG CARD11 CARHSP1 CCND1 CD63 CDA CDH4 CDK2AP1 CEP170B CHL1 CHST1 CLDN11 CLVS2 CNTNAP2 COL13A1 COL27A1 CRMP1 CSK CSMD2 CSRNP1 CXXC5 CYB561 CYGB CYSTM1 DBX1 DHRS11 DIRAS1 DISP3 DKK1 DLGAP2 DMKN DMTN DNAJB5 DNMT3B DSCAM DUSP10 EDA EI24 EIF4A1 ELMO1 ENC1 ENO1 EOMES EPHA1 EPHA2 EPHA4 EPHX1 EPHX3 ETNK2 ETV4 ETV5 EVX1 F11R FADS2 FAM167A FBLIM1 FGF12 FGF8 FGFR1 FOXA3 FOXO1 FSCN1 FST FTH1 FZD7 GAB2 GAD1 GAS2L1 GCNT1 GJA1 GLIS1 GMIP GNAI2 GPM6B GPR176 GPRC5B GPRIN1 GRB10 GRM4 HAS2 HDGF HES6 HLX HMGA1 HNRNPF HOXB13 HS3ST1 HS6ST1 HSD11B2 HSP90AB1 IDH1 IGFBP4 INF2 ITGA5 ITPR3 KCNG1 KCNH5 KCNJ5 KCNK1 KCNK12 KIAA0930 KIF5C KLF8 L1CAM LDLRAD4 LGR5 LHX1 LIFR LIMD2 LIMK1 LIN28A LMX1B LPGAT1 LRIG1 LRIG3 LRP8 LRRC3 LRRC8E LRRN1 LSR LZTS1 MAP7 MAPK13 MFAP3L MID1IP1 MSX1 MSX2 MTA2 MTCL3 MYO5B N4BP3 NACC1 NBL1 NFATC1 NFKBID NHLH2 NKD1 NOTUM NRCAM NRG2 NTN1 NTNG2 NTRK1 NXN NYAP1 OLFM2 ORAI1 OSBPL3 P3H2 PACSIN3 PALD1 PCBP2 PCDH10 PCK2 PDIA5 PDLIM1 PEG10 PELI1 PFN1 PHLDB2 PITPNC1 PKP3 PLA2G3 PLCB3 PLEKHA6 PLXNA2 PMEPA1 POU2F2 PPP1R14B PPP2R5A PRCD PREX1 PRKCD PRKCZ PRKD3 PROSER2 PTK7 PTPN12 PTPN7 PTPRU PWWP2B QSOX1 RAB15 RAB20 RAB3B RAB3IL1 RACK1 RAP1GAP2 RASGEF1A RASL12 RASSF8 RCAN3 RCC2 RGMB RGS19 RHBG RHOB RHOF RIPK4 ROR2 RPRM RTN4R RUNX3 SACK1F SACK1H SALL1 SALL3 SALL4 SCD SERINC2 SERPINE2 SET SEZ6 SFN SH2B3 SH3BP1 SHB SHISA6 SHISA9 SHOX2 SLC25A29 SLC25A53 SLC2A6 SLC35F6 SLC37A2 SLC39A14 SLC45A3 SLC6A6 SLC6A8 SMAD7 SMOX SP5 SP8 SPIRE2 SPRED1 SPRY2 SPRY4 SRC SREBF1 STARD10 STK32C STON2 SYNDIG1 SYNDIG1L TAGLN2 TBX3 TC2N TDRD7 TESMIN TEX19 TGIF1 TMC6 TMEM102 TMEM132E TMEM51 TMEM92 TMSB10 TNFAIP2 TNS4 TPRG1L TPST2 TRIB2 TRIM71 TRIP10 TSKU TSLIG3A TSPAN17 TUBB2A UBTD1 UGDH USP44 VAMP8 VANGL1 VASP VENTX VIPR1 VRTN WNT3 YARS1 YBX2 ZAP70 ZDHHC9 ZFP42 ZIC2 ZIC3 ZSCAN10

Column: 44318_2025_409_MOESM3_ESM.xlsx-regulonTargets-SP8
Genes (104): ACBD4 ADD3 AGPAT3 ANKS4B APOC1 AQP11 ARHGEF16 BCL6 BMP6 CA4 CACNA1E CAMK2N1 CHST13 CLVS2 CRAT CUBN DENND2C DIO2 DLX4 DPP4 DUSP4 DYNLT3 EPHA1 EPHA8 ERBB3 FAM20C FGF14 FGF17 FGFR1 FGFR4 FLRT3 FN1 FOXA3 FOXP2 GCGR GDPD2 GPRIN2 GRB7 GRHL3 HNF1A HNF1B HNF4A HNF4G HOXB9 HPN IGFBP6 INHBA KCNH8 KCNK10 KCNK12 KIF1A KRTDAP L1CAM LGALS2 LRRC3B MALRD1 MBNL3 MID2 MLXIPL MUC6 NEDD4L NMU NOTUM NRCAM OCA2 OVOL1 PABIR3 PAPLN PCSK2 PDE11A PDZK1 PEG10 PEPD PLA2G7 PLEKHG6 POMC PPFIBP2 PRDM1 PRODH2 PRRX1 RTL1 RTN4RL1 S100A10 S100A13 S100A16 SEMA4G SHH SLC16A2 SLC39A5 SLC44A4 SLC5A9 SP8 SSTR2 SSUH2 STEAP2 SUSD3 TAC4 TMPRSS2 TRIM2 TRPC5 TSPEAR TTC9 VIL1 VSNL1

Column: 44318_2025_409_MOESM3_ESM.xlsx-regulonTargets-SREBF1
Genes (11): AVIL BEGAIN CPN2 GABRQ GJC2 PIK3C2G PIPOX PTHLH RAB40B RUNX3 SREBF1

Column: 44318_2025_409_MOESM3_ESM.xlsx-regulonTargets-SRF
Genes (508): AAK1 ABHD13 ABHD2 ABLIM1 ACO2 ACTA2 ACTB ACTC1 ACTN4 ACYP1 ADAM19 ADAMTS3 ADD2 ADGRB2 ADK AK7 AKAP6 AKAP8L AKIRIN1 ALKBH5 ALOX12 ALPK3 ANKRD1 ANKRD13C ANKRD44 ANKS3 AP4E1 ARHGAP1 ARHGAP29 ARK2N ARL6 ARMC12 ARPC5 ASB2 ASB8 ASPH ATAD1 ATP13A3 ATP1B1 ATP2A2 ATP6V1A ATP8B2 ATXN1 BCL2 BCL2L2 BCL3 BMP10 BMP2 BMPER BOD1L2 BOK BZW2 C11orf87 C14orf180 C2CD2L C3orf18 C3orf52 C8orf88 CABIN1 CACNA1C CACNB1 CACNB2 CAMK2B CAMTA1 CAND2 CAP2 CAPZA2 CATSPER2 CBX4 CBX8 CCDC107 CCDC190 CCSAP CDC14A CDC14B CDHR3 CELF2 CFAP20 CFL2 CHUK CIMAP1C CKMT2 CMC2 CNN1 CNN2 CNOT12 COQ9 CORIN CORO6 COX17 COX19 COX7B COXFA4 CREBL2 CREM CRLS1 CSRP1 CTNNBIP1 CUL1 CYB561A3 CYCS CYP1B1 CYSTM1 DDI2 DDX60 DDX60L DEGS1 DENND4B DENND5A DEXI DGKE DKK3 DLD DMPK DNAJB5 DNAJC13 DOK4 DPF3 DSTN DUSP16 DUSP28 DUSP5 DUSP6 DYNLT1 DYRK2 EDNRA EEF2K EFCAB13 EGR1 EGR3 EHD4 EMILIN2 ENO3 ENTPD4 EPB41L3 EPHA2 EPHB2 EPHB3 EPS15 ERCC3 ESRRA EXTL3 FADS3 FAM110A FAM149A FAM163B FAM174B FAM3B FAM78A FAM81A FASTKD1 FBLIM1 FBN2 FBXL22 FBXO30 FBXO9 FDFT1 FEM1B FERMT1 FERMT2 FGF13 FGF19 FH FHL3 FHOD3 FILIP1 FLNA FLNC FOXN2 FRK FSD2 GABBR1 GABRA1 GADD45A GDA GFOD1 GIMAP2 GKN2 GNE GOT1 GPR183 GPR19 GPT GRM2 GYS1 H4C9 HACD1 HDC HDIP1 HEG1 HGF HIF3A HIVEP2 HK1 HSPB1 HSPB8 HTT IDH3A IKZF5 ILK IMPA1 INAFM2 INPP5A INPP5J IRAG1 IRF2BPL ISOC1 ITPR1 JAG1 JPH1 JPH2 KANK1 KBTBD8 KCNH2 KCNJ14 KCNMB1 KDM6A KDM7A KIAA0232 KIF26B KIF5A KLHDC8B KLHL21 KPNA1 LAMA2 LARP4 LDB3 LIMA1 LIMS2 LIN54 LMBRD2 LMO7 LMOD1 LMTK2 LNX1 LPCAT4 LRRC20 LRRFIP2 MACF1 MAFF MAP1A MAP9 MAPKAPK2 MARK1 MAT2A MBNL1 MBTPS2 MCHR1 MCRIP2 MCTP1 MDH1 MDH2 MEF2A MEF2B MEF2C MEF2D MICAL3 MIER1 MLF1 MLLT11 MMP15 MOB1B MOSPD2 MPC1 MPP7 MPPED2 MPV17L MRAS MSRA MSRB3 MTPN MTUS2 MTX2 MUS81 MYADM MYCL MYL4 MYL6 MYL9 MYLK3 MYO18B MYO1D MYOCD NAB2 NALF2 NCOA4 NDFIP2 NDUFA5 NDUFA8 NDUFAF5 NDUFS8 NELFE NES NEURL1B NEXN NKG7 NKX2-2 NOMO1 NPPA NPTN NR2C2AP NRP2 NUP214 OGDH OPHN1 OXSR1 PALLD PALM2AKAP2 PANK1 PAPOLB PCDH7 PCGF5 PCOLCE2 PCYT1A PDCL3 PDE4D PDK1 PDK3 PDLIM5 PDLIM7 PEMT PER1 PFKP PGBDF PGM1 PHF20L1 PHKA1 PHKB PIM1 PLEKHA5 PLEKHO1 PLN PLPPR5 PNKD POPDC1 POPDC2 POPDC3 PPA1 PPARD PPIP5K1 PPP1R12A PPP1R3E PPTC7 PRCC PRDX1 PRICKLE1 PRKACA PRKAR2B PRP4K PRR3 PTBP2 PTP4A3 PURB QKI RAB12 RABEP2 RABGAP1L RASA3 RASL11B RBAK RBFOX2 RBM20 RBM24 RBM38 RBPMS2 RCAN1 RCSD1 REEP1 REPS2 RFTN1 RHEB RHOQ RHOXF1 RILPL1 RIPPLY1 RND3 RNF14 RNF19A RNF38 RRAGD S1PR1 SAMD13 SBF1 SCMH1 SCP2 SDHA SEMA5A SGCB SGCD SH3BGR SH3BP4 SH3GL3 SH3GLB1 SH3KBP1 SHOC2 SIM1 SIN3B SIRPA SLC1A4 SLC20A2 SLC22A17 SLC23A2 SLC25A11 SLC25A12 SLC25A25 SLC25A4 SLC26A9 SLC2A4 SLC41A1 SMARCD3 SMCO4 SMIM3 SMPX SMYD1 SNAP25 SNTA1 SOD2 SORBS1 SOX21 SPTB SPTBN1 SPTSSA SRF SRI STARD3NL STAT5B STK39 STMN4 STRIP2 STRN SUCLA2 SUSD1 SYNC SYNPO2L SYTL2 TACC2 TAGLN TBKBP1 TEAD3 TEC TFAP4 TFEB TGFB1 TGFB1I1 THBS1 TJP1 TMCC1 TMEM127 TMEM167A TMEM222 TMEM71 TMEM9B TNFSF18 TNIK TNNC2 TNNI1 TNNT2 TOX TPM1 TPM2 TPM4 TRAF5 TRDN TRIB1 TRIM54 TRIM55 TRMU TSPAN32 TTC32 TTN UBALD1 UBE2O UBR3 UGP2 UNC45B UNC5CL UPB1 UPF3A UQCRC2 USP15 USP2 USP28 USP4 USP46 VCL VEGFB VPS37B VPS45 VWA8 WAPL WDR1 WHAMM WNT2 WWTR1 XIRP1 ZBTB37 ZBTB38 ZC3H11D ZC3H12A ZC3H7A ZKSCAN3 ZMAT4 ZNF275 ZNF317 ZNF428 ZNF710 ZNF774 ZYX

Column: 44318_2025_409_MOESM3_ESM.xlsx-regulonTargets-STAT1
Genes (99): A4GNT ABCC11 ABI3BP ALDH1A1 AMBP AOX1 APOL6 ARNT2 ASTE1 ATP6V1C2 BCHE C5 CCR6 CCR9 CDH6 CLDN1 CLIC2 CLVS1 CNTN6 COL9A1 CTNND2 CXCL8 DEFB134 DIO2 DKK2 DPYD DSG1 EDIL3 EDNRB ERLN FOXP2 GABRB1 GAD2 GLIS3 GP2 GRIK2 GUCY1A2 HABP2 HMGCS2 IGFBP1 IL12A IL1RAPL1 INPP5D IRAG2 IRF1 JAG1 KLHL32 LPAR3 MYOM3 NALCN NEIL3 NKX6-2 NLRC5 NPTXR NR1I2 NR4A3 ONECUT1 ONECUT2 PAPPA2 PAQR5 PDX1 PLEKHH2 PLPPR1 PLPPR5 PPP4R4 PRDM16 PRLR PSMB9 PTGES RFX6 RNF43 RTN1 SARM1 SCARA5 SDR9C7 SERPINA1 SERPINA6 SLC38A4 SLC7A2 SMTN SOX9 SPTLC3 SPTSSB ST8SIA3 STAMBPL1 STAT1 STAT4 SYNPO TAP1 TFR2 TM4SF4 TMEM140 TMTC1 TNC TNFSF10 TRIM50 TRPM3 VPS16 ZNF804B

Column: 44318_2025_409_MOESM3_ESM.xlsx-regulonTargets-STAT2
Genes (14): ABCC2 ASB8 BRINP2 CILP KREMEN2 LHPP LYPD1 NBPF1 ST8SIA2 STARD8 SYTL2 TET2 ZFP64 ZSCAN31

Column: 44318_2025_409_MOESM3_ESM.xlsx-regulonTargets-STAT3
Genes (106): ABHD12B ACKR5 ALDH3A1 BCL6B BEGAIN BGN CCM2L CD200R1 CD55 CD79B CD93 CDC42BPG CDCP1 CLMN CLRN3 CPNE2 CREB5 DAB2 DCDC2 DCHS1 DDC DEF6 DNAJC22 DYSF ELF4 ERG ESAM FBN1 FLI1 GAS7 GFOD1 GNA15 GPR4 HCLS1 HOPX IGFBP4 IRF1 JAK1 KCNK6 KDR KLF9 KLHL3 LCP2 LIMCH1 LYRM9 MADCAM1 MFNG MMRN2 MPP3 MTUS2 MYBPH NACC2 NDRG1 NEFH NHERF2 NLRC3 NPTX1 NR5A1 OR51E2 OSBP2 OSBPL5 P2RX6 P2RY2 PADI1 PCDH12 PCDH17 PCED1B PDE4C PLEKHG1 PLIN4 PPP1R16B PRDM6 PTCH1 PTCHD4 PTPRB PTPRE RAB33A RASGRP3 RASIP1 RASL10A RHOJ RINL RNF32 RUNX1 RUSC2 SGK1 SHE SLCO3A1 SLFN14 SOX7 SPI1 STARD8 STAT3 STAT5A STX1A SV2C TAL1 THSD1 THY1 TMOD2 TNS4 TP73 VSIG2 XYLT1 ZFP36 ZMAT3

Column: 44318_2025_409_MOESM3_ESM.xlsx-regulonTargets-STAT5A
Genes (26): ACP6 ALKBH8 ARHGEF4 DUSP23 FBLN2 FRY GREB1 HCN4 HINFP HIVEP2 KLF7 LRRC55 MCAM PPP2R2B PROS1 PRR5 RILPL2 RSPO3 SENP8 SP4 SPRYD3 STAT5A TGFB3 TRPM3 USP13 VWA1

Column: 44318_2025_409_MOESM3_ESM.xlsx-regulonTargets-STAT5B
Genes (33): ADD2 CCR7 DHRS3 EPHA1 GALNT10 GAS2 GHDC GNAZ GNB3 GPR68 HOXB8 HRH2 IGSF11 JAK3 KLHL42 MCAM NDP PLEKHH2 PRKAG2 PYCARD RGS16 SLC2A14 SLC34A2 SLC4A8 SLC9A5 SLCO3A1 SOX13 STAT5B TACC1 TMEM170B TNFAIP8 VSTM2B XYLT1

Column: 44318_2025_409_MOESM3_ESM.xlsx-regulonTargets-TAF1
Genes (26): ARHGAP39 CA9 CDC42EP3 CFTR CNFN E2F7 FHL1 HOXB2 LIPE N4BP1 NR1D1 PRICKLE1 PSMG3 RGS2 RLN2 SIPA1 SLC7A3 SYT7 TAF1 TBC1D7 TCIRG1 TDRD1 TDRD7 TSPAN10 VAX2 ZNF331

Column: 44318_2025_409_MOESM3_ESM.xlsx-regulonTargets-TAF7
Genes (443): ABHD13 ABI1 ABI2 ACAP1 ACVR1B ACY3 ACYP2 ADO ADORA3 AGBL2 AGO4 AHCYL2 AKAP13 AKAP9 AMZ1 ANKRD33B AP5M1 APBB3 APMAP ARID4A ARL5B ARRDC3 ARV1 ASCC1 ATG2A ATG4B ATOSA ATP6V0A1 ATP7A ATP8A2 ATP8B1 ATXN7L3B B3GAT3 BACH1 BAZ2B BMPR1A BNIP3L BSDC1 BTBD10 C19orf12 C1orf52 C5orf24 C6orf120 CAMK1D CAPSL CARF CASP8AP2 CATSPERG CC2D2A CC2D2B CCDC149 CCDC92 CCNDBP1 CDX1 CELF2 CEP19 CEP250 CGGBP1 CHD2 CHIC1 CHMP1B CHMP2A CHMP5 CIMAP1C CIRBP CLASP1 CLK1 CLN5 CMTR2 COA5 COG3 COL18A1 COL7A1 COMMD6 CPT2 CREBBP CSRNP3 CTDSP2 CTNND1 CUX2 CXADR CYB5D2 CYP26B1 DAB2 DAZAP2 DCDC2 DDIT4 DENND1A DENND4C DHX40 DLK2 DMRT3 DMWD DMXL1 DNAJB14 DNAJB9 DUSP14 EBAG9 EFCC1 EID1 ENTPD4 EPC1 EPM2AIP1 ERBIN ERCC4 ERGIC3 ERLEC1 ERMARD ERN1 FAM120B FAM13B FAM222A FAM228B FAM234A FAM50B FBXL20 FBXL3 FGD4 FHIP2A FIG4 FILIP1L FIZ1 FOXH1 FOXJ1 FRS2 FZD6 GALC GALNT18 GALNT2 GGT7 GLCE GNG12 GOLGA1 GOLGB1 GPC6 GPR173 GPRIN1 GRHL2 GTF2H1 HARS2 HECTD1 HELZ HIF1A HOXC5 IDNK IFT70A IL11RA INO80D IQCK IRF2BP2 JMJD1C JRK JUP KAT6B KCNC3 KCNIP3 KCNN2 KCTD18 KDM5B KLF12 KLHL28 KLHL42 KLHL5 KLHL9 KMT2E KMT5B KRABD2 KRCC1 L3MBTL1 LDAF1 LHFPL1 LIG4 LMBRD1 LNP1 LRIF1 LRP1B LRRC37A3 LRRC8B LRRC8C LYRM9 LZIC MAGEE1 MAGEF1 MAGEH1 MANEA MAP3K10 MAP3K13 MAP3K8 MAPK8IP3 MARCHF2 MARVELD1 MBD2 MBD6 MCTP1 MDH1B MDM4 MEGF11 METRNL METTL18 METTL21A MFSD8 MGAT3 MINPP1 MLLT6 MPZ MSANTD4 MSRA MVB12B MYO18A NBR1 NCSTN NDN NEDD4L NEK9 NFYC NIPBL NKIRAS2 NMNAT1 NPAS1 NPAS2 NPTXR NR3C2 NR4A3 NT5C2 NUDT19 OAZ2 OSBPL2 OST4 OXLD1 PACS1 PACS2 PARD6B PCDH9 PCDHA10 PCDHB2 PCDHGC3 PCED1A PCM1 PDZRN3 PEX2 PHOSPHO2 PICK1 PIGT PIGV PIK3C3 PIK3CA PINK1 PJA2 PLAG1 PLEKHF1 PLPP6 POGK PORCN POU3F2 PPARA PPP1R13B PPP1R21 PPP1R3E PPP1R9A PRKAG1 PRMT2 PRRX1 PSEN1 PUM1 PURB QNG1 RAB6A RABGAP1 RALGAPA1 RBBP6 RBFOX2 RBM34 RBM4B REL REPS1 REST RFXANK RGS6 RHOBTB1 RIC8B RICTOR RIMKLB RING1 RNF111 RSF1 SALL2 SAMD8 SATB1 SCAF11 SCRN3 SDC3 SDCCAG8 SEC22B SEMA6C SEPSECS SERINC1 SERPINI1 SERTAD2 SH3BGRL SH3BP5L SHC4 SIL1 SIM1 SLC22A13 SLC35A5 SLC35B2 SLC39A13 SLC60A2 SMIM14 SMIM19 SOS1 SP8 SPIN1 SRSF5 SSBP2 ST6GALNAC6 STK38L TAB2 TACC2 TADA3 TAF7 TAOK1 TATDN3 TBCEL TCEANC TGIF2 THAP2 THAP6 TMED10 TMEM106B TMEM128 TMEM178B TMEM50B TMEM8B TMTC4 TMUB2 TNFRSF19 TNRC18 TOX TPCN1 TRAF1 TRAPPC6B TRAPPC9 TRIM44 TRMT10A TSC2 TSC22D1 TSPOAP1 TSSK6 TTC14 TTC33 TVP23C TXNIP UBE3B UBL7 UBQLN2 UEVLD UFC1 UFL1 USF3 USP34 USP38 USP47 USP53 USP9X VAMP1 VGLL4 VPS37B WDR26 WDR45 WIPF3 XRN1 XRRA1 YPEL2 YPEL5 ZBED11 ZBTB37 ZBTB4 ZBTB41 ZBTB44 ZBTB7B ZC3H8 ZDBF2 ZDHHC1 ZFAND3 ZFC3H1 ZFP3 ZFP36L2 ZFP90 ZFYVE16 ZHX1 ZHX2 ZKSCAN1 ZKSCAN7 ZKSCAN8 ZMYM5 ZNF12 ZNF140 ZNF155 ZNF175 ZNF177 ZNF189 ZNF200 ZNF224 ZNF226 ZNF230 ZNF235 ZNF260 ZNF274 ZNF319 ZNF322 ZNF345 ZNF382 ZNF420 ZNF445 ZNF502 ZNF518A ZNF518B ZNF527 ZNF543 ZNF549 ZNF558 ZNF568 ZNF580 ZNF582 ZNF594 ZNF605 ZNF606 ZNF608 ZNF613 ZNF629 ZNF644 ZNF677 ZNF75A ZNF76 ZNF780A ZNF780B ZNF79 ZNF816 ZNF84 ZNRF2 ZRANB2 ZSCAN18

Column: 44318_2025_409_MOESM3_ESM.xlsx-regulonTargets-TAL1
Genes (167): ABI3 ACKR5 ACVRL1 ADGRF5 AGFG2 AKAP13 AKNA ARHGEF6 C11orf87 CBFA2T3 CCL21 CCL28 CCM2L CCRL2 CD69 CD79B CEP68 CHST7 CHSY3 CLEC14A CLVS1 CNRIP1 CPNE2 CRHBP CYRIA DCBLD1 DOCK11 EBF1 EDIL3 EGFL7 ELF4 EMCN ENG ERG ESYT1 FAM107B FAM178B FCGR2B FLI1 FNBP1 FZD10 GDPD5 GFOD1 GMFG GPR65 GRAP2 GRIA1 HAPLN1 HCLS1 HERC1 HHEX HID1 HOPX ICAM1 ICAM2 IER2 INPP1 IPCEF1 ITPKB JAG2 KCNK3 KCNQ1 KDR KLF2 KLF3 KLF7 KLHL3 LAPTM5 LMO2 LPAR5 LPAR6 LRRC55 LRRC8C LVRN MAP3K5 MAP4K2 MEF2C MEX3B MMP24 MRC1 MSN MYO1C NCKAP5 NHERF2 NLRP1 NOS3 NPDC1 NR4A3 NRP2 NRROS NT5E OLFM3 OXR1 PEA15 PEAR1 PLAGL1 PLCB2 PLCL1 PPM1F PPP1R18 PRDM8 PRKCB PROCR PRR29 PTP4A3 PTPN7 RALA RASAL2 RASGEF1B RASGRP2 RASIP1 RGS16 RGS5 SAMSN1 SCGN SDCBP2 SELE SEMA6C SGIP1 SH2B3 SH2D3C SH2D4B SH3BP2 SH3RF3 SHC1 SHE SIGLEC15 SIM2 SLC18A2 SLC19A3 SNPH SNRK SORBS1 SOST SOX10 SOX7 SP7 SPNS2 STAB1 STARD8 STAT5A STK10 SYTL4 TAL1 TBXA2R TFPI TGFB1 THY1 TIE1 TIMP3 TLR4 TM4SF1 TM6SF1 TMEM74B TMEM91 TNXB TPBGL TRIM8 TSC22D3 TSPAN7 VASH1 VAV3 VSIG2 WNK4 XKR4 YES1 ZNF77
